Source: Rummagene, which extracts columns of genes from supplementary tables. Genes are given as human symbols even where the study used another organism, and not in the table's order.

Genes (7): ATR, PALB2, BRCA1, CDH1, ATM, BRIP1, BRCA2
Column: v1.xml-Table_2-Unnamed_0

Genes (8): ATM, ZBTB20, PRKAA1, MUC1, UNC5CL, PLCE1, LRFN2, PSCA
Column: v1.xml-Table_3-Gene

Genes (22): STK11, MSH2, RAD51C, ENG, MSR1, TP53, BMPR1A, PALB2, SMAD4, ATR, BRIP1, SDHA, ATM, CDH1, RECQL5, SDHB, APC, FANCC, BRCA1, CTNNA1, NBN, BRCA2
Column: v1.xml-Table_4-Gene

Paper: PMC6500447
